Paper: PMC7736363
Gene lists read by software from the paper's tables and supplementary files (Rummagene). Names were converted to human gene symbols, whatever the organism studied; row order is not kept.

Column: 41598_2020_78851_MOESM9_ESM.xlsx-Baboon_Pearson-Gene_Symbol
Caption: Because Rorc directly activates the transcription of RORE-containing genes2**7**  Supplementary Data 7
Genes (471): AASS ACKR3 ACVR1 ACVR1B ACVR2A ADAMTS1 ADCY6 ADGRF5 ADGRL4 AKAP1 AKTIP AMOTL2 ANKMY2 ANKRD40 ANO6 APBB2 APOL4 APP ARFIP1 ARHGAP10 ARHGAP24 ARHGAP29 ARHGAP35 ARHGAP5 ARHGAP6 ARHGEF12 ARHGEF17 ARL1 ARL15 ARMCX1 ARMCX2 ARMCX3 ARSK ASAP2 ATAD1 ATG10 ATP2A2 ATP5F1B BBS4 BCKDK BCLAF3 BICC1 BIVM BMPR1A BMPR2 BZW2 C19orf44 CAB39L CALCOCO2 CALU CAMK2D CAMSAP2 CAPZA2 CAV2 CAVIN2 CCDC25 CCDC8 CCND1 CCSER2 CD2AP CD34 CD82 CD9 CDH5 CEP112 CFL2 CGNL1 CHCHD3 CHRNB1 CLDN12 CLEC14A CLIC4 CLIP1 CMC4 CNBD2 CNKSR3 CNNM4 COL4A1 COL4A2 COQ3 COQ8A COQ9 COX10 COX7A1 CRIM1 CRIP2 CRK CRPPA CRY2 CS CSDE1 CTDSP2 CTDSPL CTNNA1 CTNNAL1 CTNND1 CTSO CTTNBP2NL DAAM1 DAG1 DCAF6 DCBLD2 DENND2B DEPP1 DEPTOR DIXDC1 DLAT DLC1 DLG3 DMAC2 DNAAF9 DNAI7 DNAJC10 DNMBP DOCK1 DOCK7 DOCK9 DST DUSP3 DYNC1I2 ECRG4 EFNA1 EFR3A EGLN1 EHD3 EIF5A2 EML1 EMP2 ENPP4 ENPP5 EOGT EPAS1 EPB41L4A ERLIN2 ESYT2 EXD2 F11R FAABTP FAM13A FAM151B FAM162A FAM3C FAN1 FARP1 FBLN1 FBXO32 FERMT2 FGFR1 FILIP1 FKBP9 FLT1 FNBP1L FPGT FRY FUNDC2 FYTTD1 FZD4 GASK1B GINM1 GMPR GNAI1 GOLGA4 GOT2 GPATCH2 GPC3 GPD1L GRAMD1B GRAMD2B GRSF1 GUCY1A1 HADHA HCCS HEBP2 HECTD2 HES1 HIGD1B HINT3 HMGN3 ICMT IDH3A IDH3B IFT38 IFT70A IFT74 IFT81 IL6ST IRAK1BP1 ISOC1 ITGAV ITIH5 ITM2A JUP KCTD1 KCTD3 KDSR KIAA1217 KIF13A KIF1C KIF5B KITLG KIZ KLF9 KLHDC1 KLHL7 KPNA4 KTN1 LAMB1 LAMB2 LARP1B LCA5 LGR4 LIMCH1 LMAN2L LMO7 LONRF1 LRIG3 LRP2BP LRP6 LRRFIP2 LUM LUZP1 LYSMD4 MAGI1 MAGI3 MAL2 MAST4 MBNL2 MCC MCUR1 MEF2A MET MFN2 MID2 MINDY2 MIPOL1 MPP7 MRS2 MTMR2 MTUS1 MYCT1 MYO1D NAALADL2 NCKAP1 NDRG1 NDUFA5 NDUFAF4 NDUFV3 NEDD4L NEK7 NEO1 NFE2L1 NFIB NHERF2 NHSL1 NIPAL3 NIPSNAP2 NNT NOCT NR1D2 NRP1 NTN4 NUAK1 OSBPL1A OTUD7B OXCT1 PAIP2B PALLD PAM PARD3B PARD6B PARVA PATJ PCMTD1 PDHX PDK2 PDLIM5 PDXDC1 PDZRN3 PER3 PERP PEX13 PEX2 PGM5 PHLDB1 PIK3C2A PIK3R3 PKD2 PLA2G12A PLEKHA1 PLEKHA3 PLEKHA5 PLOD2 PLPP1 PLSCR4 PLXNA2 PLXNB1 POGLUT3 POLI PPFIBP1 PPM1K PPP1R12B PPP1R13B PPP1R3C PPP2R3A PPTC7 PRADC1 PRDM5 PRKAG2 PRKAR1A PRRG1 PRSS23 PTGFRN PTGR3 PTK2 PTPDC1 PTPN21 PTPN3 PTPRG PTPRK PTPRM RAB11FIP2 RAB12 RAB18 RARB RASAL2 RASSF8 RAVER2 RBMS2 RBP7 RBPMS RCAN2 RCAN3 RDH14 RGS5 RHOJ RHOQ RHOT1 RILPL1 RIN2 RND3 ROCK2 RYK SBF2 SCAMP1 SCARB2 SDR42E1 SEMA3B SEMA3C SENP8 SERAC1 SERPINB6 SESTD1 SETD6 SFRP1 SGCB SGMS1 SH3BP4 SH3D19 SH3RF1 SHB SIPA1L2 SIRT4 SIRT5 SLC25A12 SLC25A26 SLC25A27 SLC25A30 SLC25A43 SLC41A1 SLMAP SMG1 SMIM8 SMTN SMYD2 SNX33 SNX9 SORBS1 SPAG7 SPATA6 SPRY1 STARD7 STAU2 STK39 STRN3 STX2 STXBP6 SUCLA2 SUMF1 TAF9B TANC1 TAX1BP1 TCEA3 TCTN2 TEAD1 TEAD2 TJP1 TLE2 TMEM237 TMEM267 TMEM65 TMLHE TMTC1 TMTC3 TNFAIP1 TNFRSF21 TNS3 TOMM40L TPK1 TPM1 TRAK1 TRIM32 TRIP10 TSPAN9 TSPYL5 TTC23 TTC33 TTL TULP3 TWSG1 TXNIP TYW3 UACA UBE2D1 UBE2V1 UBE3D UBTD2 UBXN2B UGGT2 UQCC1 UQCRC2 USP2 USP28 USP40 USP45 USP53 USP54 UXS1 VAPB VDAC1 VDAC2 VLDLR WDCP WDPCP WWC2 WWTR1 YAP1 YBX3 ZC2HC1A ZDHHC9 ZFP2 ZFP3 ZFYVE9 ZMYND11 ZNF106 ZNF35 ZNF354B ZNF415 ZNF432 ZNF436 ZNF471 ZNF501 ZNF502 ZNF514 ZNF563 ZNF626 ZNF627 ZNF658 ZNF664 ZNF677 ZNHIT6 ZSCAN31

Column: 41598_2020_78851_MOESM9_ESM.xlsx-Baboon_Spearman-Gene_Symbol
Caption: Because Rorc directly activates the transcription of RORE-containing genes2**7**  Supplementary Data 7
Genes (285): AASS ACKR3 ADAMTS1 ADCY6 ADGRF5 ADGRL4 AKAP1 AMOTL2 ANKRD40 APBB2 APOL4 ARHGAP10 ARHGAP29 ARHGAP5 ARHGEF12 ARHGEF17 ARMCX1 ARMCX3 ASAP2 ATP2A2 ATP5F1B BCKDK BCLAF3 BICC1 BIVM BMPR1A BZW2 CALCOCO2 CALU CAMK2D CAV2 CAVIN2 CCDC8 CCND1 CCSER2 CD34 CDH5 CFL2 CHCHD3 CLEC14A CLIC4 CNBD2 CNNM4 COL4A1 COL4A2 COQ3 COQ8A COQ9 COX10 COX7A1 CRIP2 CRPPA CRY2 CS CSDE1 CTDSP2 CTNNA1 CTNNAL1 DAAM1 DAG1 DCAF6 DCBLD2 DENND2B DEPP1 DIXDC1 DLAT DLC1 DLG3 DMAC2 DNAAF9 DOCK9 DST DUSP3 ECRG4 EFNA1 EFR3A EGLN1 EHD3 EML1 EMP2 EOGT EPAS1 EPB41L4A ESYT2 FAM13A FAM162A FBLN1 FBXO32 FERMT2 FGFR1 FILIP1 FKBP9 FRY FUNDC2 FZD4 GASK1B GINM1 GMPR GOLGA4 GPD1L GRAMD1B GRAMD2B GRSF1 GUCY1A1 HADHA HCCS HEBP2 HECTD2 HIGD1B HINT3 HMGN3 IDH3A IDH3B IFT81 ISOC1 ITGAV ITIH5 KIF13A KIF1C KIF5B KLF9 KLHL7 KPNA4 KTN1 LAMB1 LAMB2 LARP1B LIMCH1 LMAN2L LMO7 LRIG3 LRP6 LRRFIP2 LUM LYSMD4 MAGI1 MAST4 MCC MCUR1 MEF2A MET MFN2 MPP7 MRS2 MTUS1 MYCT1 NAALADL2 NCKAP1 NDUFA5 NDUFAF4 NDUFV3 NEK7 NFE2L1 NFIB NHERF2 NHSL1 NIPSNAP2 NOCT NRP1 NTN4 OSBPL1A PALLD PAM PARD3B PARVA PATJ PCMTD1 PDHX PDK2 PDLIM5 PDZRN3 PER3 PERP PEX13 PGM5 PHLDB1 PKD2 PLPP1 PLSCR4 PLXNB1 PPFIBP1 PPM1K PPP1R12B PPP1R13B PPP1R3C PPP2R3A PPTC7 PRADC1 PRDM5 PRKAG2 PRKAR1A PRRG1 PRSS23 PTGFRN PTGR3 PTK2 PTPN21 PTPN3 PTPRK PTPRM RAB12 RARB RASAL2 RASSF8 RAVER2 RBMS2 RBP7 RBPMS RCAN2 RCAN3 RDH14 RGS5 RHOJ RHOQ RHOT1 RILPL1 RIN2 RND3 RYK SCARB2 SEMA3B SEMA3C SERPINB6 SETD6 SGCB SH3D19 SHB SIPA1L2 SIRT5 SLC25A12 SLC25A26 SLC25A27 SLC25A30 SLC41A1 SLMAP SMG1 SMIM8 SMTN SMYD2 SNX33 SNX9 SORBS1 SPAG7 SPRY1 STAU2 STRN3 STXBP6 SUCLA2 TANC1 TCEA3 TEAD1 TEAD2 TJP1 TLE2 TMLHE TNS3 TOMM40L TPM1 TRAK1 TRIP10 TSPAN9 TTC23 TULP3 TXNIP UACA UBE2D1 UQCC1 USP2 USP28 USP45 USP54 VDAC1 VDAC2 VLDLR WWC2 YAP1 YBX3 ZFP2 ZFP3 ZNF106 ZNF354B ZNF432 ZNF514 ZNF563 ZNF677
